Paper: PMC11369376
Source: Rummagene, which extracts columns of genes from supplementary tables. Genes are given as human symbols even where the study used another organism, and not in the table's order.

Column: mmc1.pdf-7-Unnamed_0; mmc2.pdf-15-Unnamed_0
Genes (18): LAG3, NEURL3, TNFAIP6, CALHM6, CCL8, TNFSF10, PDGFRL, APOBEC3A, CD38, CXCL10, IL27, IDO1, ZBP1, IFITM1, ACOD1, IGFBP4, CXCL11, GJA4

Column: mmc1.pdf-7-Unnamed_1; mmc2.pdf-15-Unnamed_1
Genes (15): LPL, SIGLEC7, FABP4, SNAI3, SERPINE1, DPCD, DOK2, PC, JAML, RASAL1, ASGR1, TM4SF19, DBP, MACROD1, CD300LB
